Source: Rummagene, which extracts columns of genes from supplementary tables. Genes are given as human symbols even where the study used another organism, and not in the table's order.

Genes (69): ATF2, BACH1, BATF, BCL11A, CBFB, CEBPB, CHD1, CHD2, CREM, CTCF, E2F4, E2F5, EBF1, EED, EP300, ETV1, ETV6, FOS, FOXM1, HMBOX1, IKZF1, IKZF2, IRF1, IRF2, IRF4, JUNB, KMT2B, MAZ, MLLT1, MNT, MTA2, MTA3, MXD4, MXI1, MYC, NBN, NFATC1, NFIC, NFYB, PAX5, PML, POLR2A, POLR2H, POU2F2, PRDM1, RAD51, RBBP5, RELA, RELB, RUNX3, SIN3A, SMAD5, SPI1, STAT1, STAT2, STAT3, TAF1, TARDBP, TBL1XR1, TBP, TBX21, TCF12, TCF3, TCF7, TF, WRNIP1, YY1, ZBED1, ZNF207
Column: mmc2.xls-TableS3-Unnamed_1
Caption: and PBCs (D). TFs with high fold change or small p values were highlighted. **Table S3**  Table S3. Details of Enriched TFs in Upregulated DEGs

Paper: PMC6938958
